Gene lists read by software from the paper's tables and supplementary files (Rummagene). Names were converted to human gene symbols, whatever the organism studied; row order is not kept.

Genes (8): DUSP6, EIF2S3, GRB2, MDM2, NF1, POLDIP2, RNF4, WEE1
Column: 41598_2023_Article_32872.nxml--Variable
Caption: Table **5**  Bivariate analysis based on the Cox modelEIF2S3MDM2GRB2WEE1POLDIP2RNF4NF1DUSP6

Paper: PMC10126123
